Source: Rummagene, which extracts columns of genes from supplementary tables. Genes are given as human symbols even where the study used another organism, and not in the table's order.

Genes (28): AHSG, AK1, ALB, ATP5F1B, ATP5F1D, CAPN7, CLU, DECR1, ENO1, GCNT2, GDI2, LGALS3BP, LY96, NCAPD3, NPPC, PEBP1, PSMA6, QSOX1, RIBC1, TFPI2, THOP1, TIMP1, TMEM43, TP53BP2, TUBB3, UQCRC2, USP12, VDAC2
Column: fvets-08-610888.nxml--Abbreviation
Caption: voltage-dependent anion channel 2 (VDAC2) were in greater amounts in sperm from low-fertility bulls (**Table 2**)  Fertility-associated proteins of sperm from low- and high-fertility bullsATP5BAHSGENO1ASPP2GPx4UQCRC2VDAC2MD2CAPN7GCNT2RIBC1NCAPD3DECR1LacA like protein-2GDI2ATP5DUSP12TOPBSP1TMEM43DST like isoform 1ALBTIMPSPADH1BSP1, 3, 5PEBP1AK1HSP90BCL62NADHDIFNRF4TUBB3PSMA6CCT3, CCT8CLUTIMP-2NPPCQSOX1BSP5LGALS3BPTFPI2

Paper: PMC8262648
